Source: Rummagene, which extracts columns of genes from supplementary tables. Genes are given as human symbols even where the study used another organism, and not in the table's order.

Genes (30): ITGA1, ITGA10, ITGA11, ITGA2, ITGA2B, ITGA3, ITGA4, ITGA5, ITGA6, ITGA7, ITGA8, ITGA9, ITGAD, ITGAE, ITGAL, ITGAM, ITGAV, ITGAX, ITGB1, ITGB1BP1, ITGB1BP2, ITGB2, ITGB3, ITGB3BP, ITGB4, ITGB5, ITGB6, ITGB7, ITGB8, ITGBL1
Column: jtim-9-4-249.nxml--Characteristics
Caption: we ascertained the relevance between expression of ITGAL and representative biomarkers of immune cells (**Table 5**)  The correlation between expression of ITGAL and biomarkers in immune cellsCD3DCD3ECD2CD8ACD8BHLA-DPB1HLA-DQB1HLA-DRAHLA-DPA1CD11c (ITGAX)PD-1 (PDCD1)CTLA4LAG3TIM-3 (HAVCR2)

Genes (11): CD2, CD3D, CD3E, CD8A, CD8B, CTLA4, HLA-DPA1, HLA-DPB1, HLA-DQB1, HLA-DRA, LAG3
Column: jtim-9-4-249.nxml--Gene_markers

Paper: PMC8802404
